Paper: PMC4784469
Source: Rummagene, which extracts columns of genes from supplementary tables. Genes are given as human symbols even where the study used another organism, and not in the table's order.

Column: 40104_2016_77_MOESM1_ESM.docx-0-Symbol; 40104_2016_77_MOESM1_ESM.docx-1-Gene; 40104_2016_77_MOESM1_ESM.docx-2-Gene; 40104_2016_77_MOESM1_ESM.docx-3-Gene
Genes (19): AHCY, GOLGA5, GPX1, GSR, ITGAM, LTA4H, NFKB1, OSBPL2, RXRA, S100A8, SELL, SMUG1, SOD1, SOD2, STAT3, TLN1, TLR4, TNF, VCL

Column: 40104_2016_77_MOESM1_ESM.docx-4-Gene
Genes (16): AHCY, GPX1, GSR, ITGAM, LTA4H, NFKB1, RXRA, S100A8, SELL, SOD1, SOD2, STAT3, TLN1, TLR4, TNF, VCL
